Source: Rummagene, which extracts columns of genes from supplementary tables. Genes are given as human symbols even where the study used another organism, and not in the table's order.

Genes (55): AARS1, AOPEP, ARK2N, ATAD3A, ATAD3B, BTN2A2, CAV2, CDH6, CHD8, CHRNA4, CLMN, COPG1, CRTC1, CSF1, CSNK1D, CST1, CST2, CST4, CST5, CST9L, CSTPP1, CXorf38, DDX39A, DOK1, EBP, EFS, EPHB1, ESR1, FAM89B, FBRSL1, FCRL6, FILIP1, FZR1, GPC5, GRIPAP1, KDM5C, KIF6, KLHL33, MAPK8IP3, MED28, MPHOSPH6, MRPL15, MSMB, MUC1, NCOA5, NFYB, NGRN, NUCKS1, PDXK, PLAUR, RASA4, RASGRP3, RHBG, RHOD, SPOUT1
Column: 13018_2021_2455_MOESM1_ESM.docx-0-Gene
Caption: database and the primers were designed for each gene as shown in Additional file **1**  Additional file 1: Table S1. Primers of the 55 predicted target genes of MIR4300

Paper: PMC8117547
